Paper: PMC6962646 (part 7 of 15)
Source: Rummagene, which extracts columns of genes from supplementary tables. Genes are given as human symbols even where the study used another organism, and not in the table's order.

Column: mmc2.xlsx-StemCell_Genesets_2018-Unnamed_207
Caption: (Figure S6C). Direct, pairwise comparison of gene set enrichment analysis (Schwarzer et al., 2017) (**Table S3**)  Table S3. Gene Sets for Gene Set Enrichment Analysis
Genes (35): ADGRA3, ADTRP, AQP10, ARHGAP26, CGB7, F13A1, GLIPR1, GRIK2, GSC, IFI6, JAG1, KCNH1, KIFC3, LTK, MRPL42, NDN, NIPSNAP1, NVL, PLD3, PLS3, POLQ, PPP1R15B, RCN1, RFX6, RNF144A, RUNX1T1, SATB1, SERTM1, THSD1, TMED10, TSPAN2, TST, TYSND1, VDAC3, ZSCAN18

Column: mmc2.xlsx-StemCell_Genesets_2018-Unnamed_208
Caption: (Figure S6C). Direct, pairwise comparison of gene set enrichment analysis (Schwarzer et al., 2017) (**Table S3**)  Table S3. Gene Sets for Gene Set Enrichment Analysis
Genes (36): AASS, BCLAF1, CDK4, CHRD, CSAG1, CTSH, FCGR3B, FCMR, FGF20, FOXD4L1, FOXN3, GRIP2, GSX1, HLA-C, IDI1, JAKMIP2, KDM5B, LMNA, LRP1, MAPKAPK3, MYO19, OSGEP, PA2G4, PAX2, PPM1G, RNF39, RXFP3, SDC4, SLC25A16, SULT1A1, SYNC, TFDP2, TMEFF1, UBR7, UBTD1, ZFP37

Column: mmc2.xlsx-StemCell_Genesets_2018-Unnamed_209
Caption: (Figure S6C). Direct, pairwise comparison of gene set enrichment analysis (Schwarzer et al., 2017) (**Table S3**)  Table S3. Gene Sets for Gene Set Enrichment Analysis
Genes (37): ADRA2C, AURKA, C5AR1, CATSPERB, CDC14B, CFAP119, CFAP299, CTSB, CXADR, FKBP6, FOXA2, GNB4, GSX2, HK3, HLA-DPB1, IRX4, JAM2, KDELR3, KLF9, KRAS, LAMA3, MRPS34, MYOF, NDUFA12, NEMP2, PAICS, PCDHB9, PLCB4, PPEF2, RANBP2, RGS1, RYR2, SIDT1, SLAMF1, TRIM47, ZNF14, ZNF302

Column: mmc2.xlsx-StemCell_Genesets_2018-Unnamed_210
Caption: (Figure S6C). Direct, pairwise comparison of gene set enrichment analysis (Schwarzer et al., 2017) (**Table S3**)  Table S3. Gene Sets for Gene Set Enrichment Analysis
Genes (37): ACTA2, ANKRD6, ARID2, ASPH, ATG4C, ATP8B1, BANK1, CARD14, CARMIL1, CCNG1, CD14, CDC50A, CDK5R1, CEMIP, CFAP418, ENTPD1, EPHA7, FSCN1, GOT2, GRAP, GUCY1A1, ISL2, JPH1, KCNK4, LIMCH1, LYPLA1, OGG1, PASK, PCDH10, RNF180, RPS17, SLC9D1, SMARCD1, STXBP6, TAP1, THEMIS, TP53I3

Column: mmc2.xlsx-StemCell_Genesets_2018-Unnamed_211
Caption: (Figure S6C). Direct, pairwise comparison of gene set enrichment analysis (Schwarzer et al., 2017) (**Table S3**)  Table S3. Gene Sets for Gene Set Enrichment Analysis
Genes (33): ARHGAP6, ATXN3, AXL, BCAT1, C8orf82, CTSB, DIPK1A, EGFL6, FREM1, GATA6, IGF2R, KCNE4, KCNK3, NCOA6, PCBP1, PKMYT1, PTGFR, RASSF2, RBP4, RNASEK, SCG2, SESN1, SLC37A1, SMARCA2, SNCA, SPATS2, TFAP4, THRB, TNFRSF1B, TRIB1, UPP1, ZNF610, ZNF785

Column: mmc2.xlsx-StemCell_Genesets_2018-Unnamed_212
Caption: (Figure S6C). Direct, pairwise comparison of gene set enrichment analysis (Schwarzer et al., 2017) (**Table S3**)  Table S3. Gene Sets for Gene Set Enrichment Analysis
Genes (36): ADPRH, AHNAK, APOF, CACNB2, CIBAR1, CLDN12, DDHD1, DLG2, DNAJC16, ESPN, FGD5, GLRX, HK1, IFI30, KCNG3, KCNH3, MGARP, MPG, MYD88, PAPOLA, PDE7A, PFN1, RAD54L, RGMB, RPS23, SCRN1, SIM2, SLC23A1, SNRNP40, TMEM45A, TNRC6A, TROAP, TSC22D4, TTC21B, WNT10A, ZNF205

Column: mmc2.xlsx-StemCell_Genesets_2018-Unnamed_213
Caption: (Figure S6C). Direct, pairwise comparison of gene set enrichment analysis (Schwarzer et al., 2017) (**Table S3**)  Table S3. Gene Sets for Gene Set Enrichment Analysis
Genes (39): ADRB1, APLP2, B4GALNT1, CFAP299, CFD, CYB5R1, CYP26A1, DEK, EDARADD, EDNRB, ELL2, ELMO1, ETV4, FTH1, GJA1, HJURP, HMGA2, HOPX, IPO7, KANK1, KCNJ6, LAGE3, MAGEC2, MN1, NDUFS6, PADI2, PIGW, PIK3IP1, PKP2, PPA1, PPP1R14B, PROM1, PTPN13, SCARF1, SDC2, SERPINB2, SNORC, STYK1, TOE1

Column: mmc2.xlsx-StemCell_Genesets_2018-Unnamed_214
Caption: (Figure S6C). Direct, pairwise comparison of gene set enrichment analysis (Schwarzer et al., 2017) (**Table S3**)  Table S3. Gene Sets for Gene Set Enrichment Analysis
Genes (35): ACAA2, AQP7, ASB7, CATSPER2, CEP41, CHAF1A, CHRDL1, EEIG1, EOMES, EVL, G3BP2, H1-1, HAND1, HLA-DMB, ITGB5, KCNJ8, MID1, MORN2, NCOA3, NOL4, NR2C1, ORC6, OTX2, PHLPP1, PLA2G6, RIPK4, SEMA3E, SH2B3, SOD2, SOS1, SPIB, SQSTM1, TLE6, TOM1L2, ZNF814

Column: mmc2.xlsx-StemCell_Genesets_2018-Unnamed_215
Caption: (Figure S6C). Direct, pairwise comparison of gene set enrichment analysis (Schwarzer et al., 2017) (**Table S3**)  Table S3. Gene Sets for Gene Set Enrichment Analysis
Genes (38): ACY3, AKT2, BCL11A, CD96, CYCS, DNAAF5, DPYSL3, EEF2, EFHC2, F11R, FAIM, FCAR, FNBP1, GYG1, H3-4, HAPLN4, HMHB1, ITGA7, KCNQ5, LGALSL, MAPKAPK3, MME, MMP2, MT1M, MTHFD2L, PADI2, PFN2, PLEKHA8, PLEKHJ1, S100A9, SCRIB, SERPINA12, TOPORS, TTC39B, VASH1, WIPI2, ZMYND8, ZNF503

Column: mmc2.xlsx-StemCell_Genesets_2018-Unnamed_216
Caption: (Figure S6C). Direct, pairwise comparison of gene set enrichment analysis (Schwarzer et al., 2017) (**Table S3**)  Table S3. Gene Sets for Gene Set Enrichment Analysis
Genes (37): ACTL6A, ANKRD28, APBB1, BCL2, CDC50B, COX6B1, DDAH2, ESYT1, F3, FADS1, HACD4, HEATR5A, HELT, HTR6, ITGA5, KCNT2, LAMTOR4, LY9, MACROD1, NDN, NDUFA11, NDUFA12, NELL1, OR8A1, PATJ, PHLDA2, PIK3CA, PLK4, PRSS35, RNF125, SLC15A3, SLC7A8, TSHR, TSTD2, TUB, UBE2F, ZFP36

Column: mmc2.xlsx-StemCell_Genesets_2018-Unnamed_217
Caption: (Figure S6C). Direct, pairwise comparison of gene set enrichment analysis (Schwarzer et al., 2017) (**Table S3**)  Table S3. Gene Sets for Gene Set Enrichment Analysis
Genes (38): AK4, AKAP13, ATP2B1, CCBE1, CDC7, CDCA4, CHPT1, CLEC2L, CLN5, CMTM5, DHRS3, EID3, ESR1, FANCI, HES5, IGF2R, ITGA3, KDR, LEF1, LRFN5, PCSK1N, PDK3, PGRMC1, PLOD3, PSMB8, RHOBTB3, ROBO4, RPS6KA3, SCN2A, SETBP1, SHANK3, SLC27A2, SLC4A11, TOX, TPD52, TTC17, VLDLR, ZFP36L2

Column: mmc2.xlsx-StemCell_Genesets_2018-Unnamed_218
Caption: (Figure S6C). Direct, pairwise comparison of gene set enrichment analysis (Schwarzer et al., 2017) (**Table S3**)  Table S3. Gene Sets for Gene Set Enrichment Analysis
Genes (35): ABCA13, AREG, ATP5MC2, CD46, CDKN3, CEMIP, CLCN5, CSF3R, EN2, EPCAM, FADS3, GATA5, GULP1, HES7, HOMER2, IL1B, ISL2, KMT2A, NCAPD2, NUDT11, OFD1, PLEKHJ1, PMF1, RARRES2, S100A12, SCRIB, SLC30A3, SNCB, SPI1, STAT1, SUGP2, TNFAIP3, TREM1, TTC19, ZEB2

Column: mmc2.xlsx-StemCell_Genesets_2018-Unnamed_219
Caption: (Figure S6C). Direct, pairwise comparison of gene set enrichment analysis (Schwarzer et al., 2017) (**Table S3**)  Table S3. Gene Sets for Gene Set Enrichment Analysis
Genes (35): ALDH1A1, BOK, CPD, CTTN, ELAPOR2, ENTPD4, F2R, FBXL15, FRMD3, GABRE, HEY2, ID3, INSRR, KLF2, KYAT3, MCM6, MCM8, MED13L, MPZL2, MS4A1, NBAS, NRG2, PKMYT1, PLEKHA5, PNN, SHISA7, SIAH2, SMARCD2, SPON2, TNPO1, TPPP3, TRIB3, TTC8, TTLL4, ZNF503

Column: mmc2.xlsx-StemCell_Genesets_2018-Unnamed_220
Caption: (Figure S6C). Direct, pairwise comparison of gene set enrichment analysis (Schwarzer et al., 2017) (**Table S3**)  Table S3. Gene Sets for Gene Set Enrichment Analysis
Genes (34): ADAMTS18, ARHGAP45, AVL9, B3GNT3, CAD, CEBPD, CRMP1, EFHC2, FBXL2, HMGA2, IFNLR1, KPNA3, LAIR2, LGALS1, LGALS3, MGST2, MMAA, NDRG4, NEXMIF, NME2, PNPLA2, POU3F1, PRKCA, RIT2, SHH, SMAD1, TACC3, TALDO1, TMEM121, TMEM185A, TRAPPC12, TRIB1, VIP, ZNF618

Column: mmc2.xlsx-StemCell_Genesets_2018-Unnamed_221
Caption: (Figure S6C). Direct, pairwise comparison of gene set enrichment analysis (Schwarzer et al., 2017) (**Table S3**)  Table S3. Gene Sets for Gene Set Enrichment Analysis
Genes (37): ACKR3, ACO2, ASAH2, ATP6V1A, BARX1, CAVIN2, CD27, CD74, CD9, CLTA, CUX1, ERCC6L, FBXW8, HBG1, IGFN1, KIF1A, LRCH2, MBD4, MNX1, NEUROG3, NKG7, NQO2, NR4A3, PMP22, POLH, POLR1F, SKI, SLAMF8, SPART, TAGLN2, TCAF1, UCHL3, VAMP5, VPS13D, ZMPSTE24, ZNF654, ZNF766

Column: mmc2.xlsx-StemCell_Genesets_2018-Unnamed_222
Caption: (Figure S6C). Direct, pairwise comparison of gene set enrichment analysis (Schwarzer et al., 2017) (**Table S3**)  Table S3. Gene Sets for Gene Set Enrichment Analysis
Genes (36): ALPK2, CACNB2, CAMKK2, CENPT, EOMES, EPHA4, ERP29, FAM216A, FES, FRMD6, H3-3B, HMGA2, IGF2BP3, IL1RAPL2, KIF18B, KIF21A, MCF2L2, MPL, PHTF2, POLR3B, RIPOR2, RORA, RPL32, RPS19BP1, SLC1A2, SPON2, TIMP3, TMEM126A, TMEM132E, TMEM38B, TNFRSF21, TUBA4A, UBASH3B, UBLCP1, WDR90, ZNF34

Column: mmc2.xlsx-StemCell_Genesets_2018-Unnamed_223
Caption: (Figure S6C). Direct, pairwise comparison of gene set enrichment analysis (Schwarzer et al., 2017) (**Table S3**)  Table S3. Gene Sets for Gene Set Enrichment Analysis
Genes (38): ANKRD30B, APOE, CD109, CGB5, CTBP1, DAZL, DCTPP1, DDAH2, EHD2, EIF3A, ENAH, FANCI, FEZF2, GPR183, HFE, HMX1, IGDCC3, IMPACT, ITGAV, KIAA0513, KIF5C, KLHL13, NTN1, POP7, PTGER3, PTGFR, RGS20, RNF130, SFTPD, ST13, TBC1D20, TMTC2, TRIM2, UBLCP1, UNG, VEGFD, VSIG1, YPEL2

Column: mmc2.xlsx-StemCell_Genesets_2018-Unnamed_224
Caption: (Figure S6C). Direct, pairwise comparison of gene set enrichment analysis (Schwarzer et al., 2017) (**Table S3**)  Table S3. Gene Sets for Gene Set Enrichment Analysis
Genes (38): ADAM8, AMN, BIVM, CBX3, CCNB1IP1, CD3D, DNASE1L1, FGF16, GSPT2, GTPBP6, HMX2, ID1, IFI44, ITGAV, KIT, LAMP2, MAL2, MOK, MPST, MYO1F, NFIC, NPM1, NRN1, PARD6A, POC1B, PPAN, PPP1R7, SDC2, SKIC8, SLITRK1, SQOR, STUM, SUN1, TAFA4, TRIM14, USP15, USP44, VIM

Column: mmc2.xlsx-StemCell_Genesets_2018-Unnamed_225
Caption: (Figure S6C). Direct, pairwise comparison of gene set enrichment analysis (Schwarzer et al., 2017) (**Table S3**)  Table S3. Gene Sets for Gene Set Enrichment Analysis
Genes (39): ADCY3, B3GALNT1, BHLHE40, BSPRY, CCR6, CD22, CDH7, CEACAM1, DNAJC12, E2F4, EXOC3L1, EXOC3L2, F5, FASTKD2, FGF3, GRB10, H2AC20, HDAC9, HMX3, HS3ST6, HSH2D, IFI27L2, IGFBP7, KIFC3, KITLG, NPM1, NRP1, PAWR, PLSCR1, PPCS, PTH2, RPS15A, SLC25A43, SLC5A6, SNRPN, SSX2IP, ST8SIA4, VBP1, WBP11

Column: mmc2.xlsx-StemCell_Genesets_2018-Unnamed_226
Caption: (Figure S6C). Direct, pairwise comparison of gene set enrichment analysis (Schwarzer et al., 2017) (**Table S3**)  Table S3. Gene Sets for Gene Set Enrichment Analysis
Genes (34): CCND3, CD72, CS, DTX3L, FGFR1, FRMD4B, GAL3ST1, HK1, HOXA1, HRK, HYLS1, KL, KLHDC9, LEPROT, LIMD2, MALL, MYCL, OPRD1, PCNP, PDGFC, PPID, RACGAP1, RBM10, RFX2, RIPK3, RPL34, SH2D1A, SNX5, SOX5, SPC24, SSH2, ST3GAL6, TM4SF1, VEGFA

Column: mmc2.xlsx-StemCell_Genesets_2018-Unnamed_227
Caption: (Figure S6C). Direct, pairwise comparison of gene set enrichment analysis (Schwarzer et al., 2017) (**Table S3**)  Table S3. Gene Sets for Gene Set Enrichment Analysis
Genes (36): ACER2, ALB, ARF6, CNRIP1, CREBZF, CRYBA2, DLGAP2, ELOVL2, FHOD3, HOXA10, HOXC6, HOXD10, ISL2, KRTAP10-5, MAN2A2, MARVELD2, MLEC, MLIP, MMP28, MSRB1, MYCN, NIBAN2, OCIAD2, PADI4, PLBD1, PLK1, PPP1R15B, PRR14, RAPGEF3, SLC16A3, SPINT1, TCF7L2, TM2D3, TMEM260, WDR54, ZNF395

Column: mmc2.xlsx-StemCell_Genesets_2018-Unnamed_228
Caption: (Figure S6C). Direct, pairwise comparison of gene set enrichment analysis (Schwarzer et al., 2017) (**Table S3**)  Table S3. Gene Sets for Gene Set Enrichment Analysis
Genes (34): ACOT1, ADCY8, BLNK, CACNB1, CAP2, CEP95, CNKSR3, CTDP1, FKBP14, GNG11, GNPTAB, HOXA11, HOXC9, IFI27L2, INHA, KPNA5, LAMA1, LAMP2, NET1, NEU1, NKX3-2, NLN, NUF2, OTX1, PPP1R7, PUSL1, RUNX1T1, RXRG, SPRR2D, VPS33B, YIF1B, ZNF567, ZNF609, ZYX

Column: mmc2.xlsx-StemCell_Genesets_2018-Unnamed_229
Caption: (Figure S6C). Direct, pairwise comparison of gene set enrichment analysis (Schwarzer et al., 2017) (**Table S3**)  Table S3. Gene Sets for Gene Set Enrichment Analysis
Genes (34): AREG, BIN1, CCDC92, CD99, CDH16, CDKN1C, CENPQ, EEF2KMT, EGR1, FKBP1B, FSTL1, HOXA13, HOXC8, IL9R, KCNS3, LAMP3, LPXN, MGAT1, NELFE, NEUROD2, OSBPL3, OSTF1, PTPA, SELENOW, SHISA2, SRGAP2, SRGN, TBC1D4, TMEM45A, TMEM9, UGT3A2, VNN1, WDFY4, ZNF503

Column: mmc2.xlsx-StemCell_Genesets_2018-Unnamed_230
Caption: (Figure S6C). Direct, pairwise comparison of gene set enrichment analysis (Schwarzer et al., 2017) (**Table S3**)  Table S3. Gene Sets for Gene Set Enrichment Analysis
Genes (36): AOX1, BCAT1, CDKN1C, CERS6, CTRL, FKBP9, FOXO1, GDF7, H1-1, HDAC1, HOXA2, HOXC6, ISG20, KIAA0825, LTN1, MAN2A2, NCAPH, NREP, PGAP1, PLS1, PRDX1, RFX4, RGL1, SPAG6, STC2, SYNM, TALDO1, TOMM22, TRIM63, UPK1A, VAX1, VCL, WDR36, WNT3, WSB2, ZFP91

Column: mmc2.xlsx-StemCell_Genesets_2018-Unnamed_231
Caption: (Figure S6C). Direct, pairwise comparison of gene set enrichment analysis (Schwarzer et al., 2017) (**Table S3**)  Table S3. Gene Sets for Gene Set Enrichment Analysis
Genes (37): ARL6, BRIP1, C1QTNF6, CBFA2T3, CDC50B, CLEC4D, CRHBP, CSMD1, CYTL1, DDX18, DNAJB14, DST, FLT3, H4C6, HOXA3, HOXC5, LCP1, MANEA, MFAP4, MFAP5, MPC2, NDP, NDUFA8, PRKAB1, RPP30, SCO2, SHISA5, SLC35A3, SMAD1, SOD2, SORL1, STEAP4, SYBU, SYT13, TBC1D31, TGM2, WWC2

Column: mmc2.xlsx-StemCell_Genesets_2018-Unnamed_232
Caption: (Figure S6C). Direct, pairwise comparison of gene set enrichment analysis (Schwarzer et al., 2017) (**Table S3**)  Table S3. Gene Sets for Gene Set Enrichment Analysis
Genes (37): ABCB9, ALAS1, ANO2, APAF1, ATP5PD, BGN, CENPW, CLDN22, EDN1, EFNB1, EXO1, FAM131A, FLT4, GALNT6, GNS, GPR88, GSPT2, HBA1, HDC, HOXA4, HOXC12, HSD11B1L, LECT2, LRR1, MMEL1, NEGR1, NFKBIZ, NOTCH3, P2RX7, PPM1H, PRKDC, SSTR1, STAP1, SYT17, TSPAN7, TXNDC5, WSB1

Column: mmc2.xlsx-StemCell_Genesets_2018-Unnamed_233
Caption: (Figure S6C). Direct, pairwise comparison of gene set enrichment analysis (Schwarzer et al., 2017) (**Table S3**)  Table S3. Gene Sets for Gene Set Enrichment Analysis
Genes (35): ADAMTS17, ADCY4, AIMP2, AMMECR1, AMY1B, ATP6AP2, BCAS2, BCL6, COX8A, DAB1, DCK, EBF2, F11R, FMNL2, GLTP, GNA14, HNRNPK, HOXA5, HOXC11, LEF1, MRPS27, NINJ1, P2RY14, PITX2, PKN3, PRPF19, RPL36, SEMA6B, SLC35G2, SLC40A1, TAF8, TET2, TFPI, VENTX, ZFP69B

Column: mmc2.xlsx-StemCell_Genesets_2018-Unnamed_234
Caption: (Figure S6C). Direct, pairwise comparison of gene set enrichment analysis (Schwarzer et al., 2017) (**Table S3**)  Table S3. Gene Sets for Gene Set Enrichment Analysis
Genes (34): ADAP1, ALDOC, ANGEL1, CD300LD, CD40, DYNC2I1, FNDC3B, GART, GIMAP2, HOXA5, HOXA6, HOXC10, HPCAL4, LANCL1, LGALS3, LY6E, MAGEH1, MS4A2, NTNG2, OIP5, P3H2, PLPP1, PRPF38B, RHOBTB3, SCGB3A1, SET, SHOX, SPOCK3, SPRY4, STK10, TACSTD2, TPSAB1, TRIM13, XPA

Column: mmc2.xlsx-StemCell_Genesets_2018-Unnamed_235
Caption: (Figure S6C). Direct, pairwise comparison of gene set enrichment analysis (Schwarzer et al., 2017) (**Table S3**)  Table S3. Gene Sets for Gene Set Enrichment Analysis
Genes (36): AMDHD2, ATP11B, BATF3, CDH4, CSTF2T, DENND2B, DIAPH1, DUX1, ENTREP3, FOS, GLRX, HOXA9, HOXB9, INSL3, KLF13, KYNU, LGI2, MAD2L1, MEIS1, MRPL50, NEUROG3, NLRP3, PGGHG, PLPPR4, PSAT1, SESN1, SLC12A2, SLC6A6, SNRK, SPRED1, SPTLC1, TEAD2, TNNC1, VASH1, XPR1, ZNF512B

Column: mmc2.xlsx-StemCell_Genesets_2018-Unnamed_236
Caption: (Figure S6C). Direct, pairwise comparison of gene set enrichment analysis (Schwarzer et al., 2017) (**Table S3**)  Table S3. Gene Sets for Gene Set Enrichment Analysis
Genes (35): ATP6V1B2, BNC1, CAMK1D, CHTF18, FOSL1, GP5, HES4, HIPK2, HOXB1, HOXB8, HSPA1B, HSPA5, HSPA9, IGLL1, LGR5, MAB21L1, MMP7, MVP, NCBP2, PCBD1, PCLO, PKM, PSME3, PVR, SLFN11, TCEA3, TDRD6, TIAL1, TLR3, TMEM160, TNS3, TXNIP, ZBTB37, ZC3H13, ZNF614

Column: mmc2.xlsx-StemCell_Genesets_2018-Unnamed_237
Caption: (Figure S6C). Direct, pairwise comparison of gene set enrichment analysis (Schwarzer et al., 2017) (**Table S3**)  Table S3. Gene Sets for Gene Set Enrichment Analysis
Genes (33): AIG1, BMPR2, CA7, CDKN1C, CSNK1G2, CTNND2, CYTL1, DPY19L2, DYNC2LI1, EMP3, FOSL2, FXYD2, GHSR, GRTP1, HOXA6, HOXB13, HOXB7, ID4, ISG15, LHB, MCM4, MCRIP2, MEST, PARP1, PPT2, PTBP1, RNF103, RUNX1, SAMD9, SPARC, TECTA, TPM2, ZBTB44

Column: mmc2.xlsx-StemCell_Genesets_2018-Unnamed_238
Caption: (Figure S6C). Direct, pairwise comparison of gene set enrichment analysis (Schwarzer et al., 2017) (**Table S3**)  Table S3. Gene Sets for Gene Set Enrichment Analysis
Genes (37): ASTN1, C1QTNF1, CCNB1IP1, CCNE1, CENPV, COMMD3, CREB3L2, DNAH6, EFCAB7, ESYT3, FOXD2, FZD4, GLIS3, GRB7, HOXB2, HOXB6, HPS1, ITGA6, LHX2, MBTPS1, ME3, NCK1, NCKAP1, NPTX1, OSCP1, PDHA1, PIEZO1, PLA2G12A, PLXNA4, PSKH1, QTRT2, REEP5, SOCS5, TCN2, THY1, WNT11, ZDHHC23

Column: mmc2.xlsx-StemCell_Genesets_2018-Unnamed_239
Caption: (Figure S6C). Direct, pairwise comparison of gene set enrichment analysis (Schwarzer et al., 2017) (**Table S3**)  Table S3. Gene Sets for Gene Set Enrichment Analysis
Genes (35): CENATAC, CREB3, CSRNP1, EXPH5, FBLN1, FOXJ1, GARIN5A, GPR155, HLA-DQA1, HOXB2, HOXB3, HOXB5, HS6ST3, IMPDH1, ITGAE, KCNAB1, LIN7A, MEGF6, MLLT3, MYADM, NDUFA8, NUCB1, RAB25, RAMP3, RBP4, RGL3, RNF115, RNF149, SAT1, SCCPDH, SLC6A11, SNRPA, TIMD4, TSPYL4, UBE2T

Column: mmc2.xlsx-StemCell_Genesets_2018-Unnamed_240
Caption: (Figure S6C). Direct, pairwise comparison of gene set enrichment analysis (Schwarzer et al., 2017) (**Table S3**)  Table S3. Gene Sets for Gene Set Enrichment Analysis
Genes (35): BICD1, CD200, DCP2, EIF3L, EMID1, FBLN5, GPD2, GSC, HAUS8, HINT1, HOXA10, HOXB13, HOXB4, ISL2, LRATD1, MARCKS, MYH4, NCS1, NUBPL, PAPPA, PBX3, PLCB4, PLXNC1, POGLUT3, PPM1L, PRKG1, RAB34, RFX5, RNPEP, RTN3, SAG, SLCO3A1, TLR3, VAV3, XDH

Column: mmc2.xlsx-StemCell_Genesets_2018-Unnamed_241
Caption: (Figure S6C). Direct, pairwise comparison of gene set enrichment analysis (Schwarzer et al., 2017) (**Table S3**)  Table S3. Gene Sets for Gene Set Enrichment Analysis
Genes (36): ABHD13, ADCY7, AFTPH, AGMO, BARHL2, CAND2, CAP2, CDK2AP1, CDK4, CEBPB, CTNNAL1, FKBP1B, FRMD4B, HID1, HOXA9, HOXB5, HOXB6, IPO11, LGI3, MDM2, NFE2L3, OMD, PPP1R11, PRR5, RAD1, S100Z, SERPING1, SLC75A1, SMCO4, SPINT2, SRD5A1, TNFSF13B, UQCR10, XPNPEP3, ZC3H3, ZNF318

Column: mmc2.xlsx-StemCell_Genesets_2018-Unnamed_242
Caption: (Figure S6C). Direct, pairwise comparison of gene set enrichment analysis (Schwarzer et al., 2017) (**Table S3**)  Table S3. Gene Sets for Gene Set Enrichment Analysis
Genes (33): BPGM, BST2, CALML4, CARD9, CDH26, CTNNA1, DHX16, ECE2, ESM1, FCGRT, FH, FST, GFI1, HOXA7, HOXB6, HTR7, MAP9, MTUS1, NPAS2, PLEK2, POU2F3, PSPH, RAD50, RERE, RIDA, RPS28, RSPO1, STYXL1, SYT6, TACC1, TMEM202, TNFAIP2, ZNF160

Column: mmc2.xlsx-StemCell_Genesets_2018-Unnamed_243
Caption: (Figure S6C). Direct, pairwise comparison of gene set enrichment analysis (Schwarzer et al., 2017) (**Table S3**)  Table S3. Gene Sets for Gene Set Enrichment Analysis
Genes (34): ADISSP, ARHGEF28, B4GALT6, C5AR1, CAPN3, CASP12, CASZ1, CDK9, CYBC1, EXO1, FBXO30, FGF5, FSTL1, GABBR2, GJC1, GPATCH4, HMX2, HOXA6, HOXB7, LAMA3, MPZL1, MRPS34, NID1, NUP214, PBX1, PPP1R3B, RAF1, RPLP2, SLC16A9, TAF7, TMEM217, TOR1AIP2, TRO, ZNF529

Column: mmc2.xlsx-StemCell_Genesets_2018-Unnamed_244
Caption: (Figure S6C). Direct, pairwise comparison of gene set enrichment analysis (Schwarzer et al., 2017) (**Table S3**)  Table S3. Gene Sets for Gene Set Enrichment Analysis
Genes (35): BMP6, CDC50B, CFD, CFH, DNAAF1, DSCC1, DUSP6, ECE1, FZD6, HBQ1, HOXA3, HOXB13, HOXB8, MAP2K1, MAPKAPK2, MPZL1, MYO19, NFRKB, NR4A2, PCDH8, RANBP1, SCAND1, SEC24D, SEZ6L2, SLC16A6, SLC7A1, TAL1, TGFBRAP1, TP53INP1, VDAC2, YY1, ZFX, ZMPSTE24, ZNF395, ZNF682

Column: mmc2.xlsx-StemCell_Genesets_2018-Unnamed_245
Caption: (Figure S6C). Direct, pairwise comparison of gene set enrichment analysis (Schwarzer et al., 2017) (**Table S3**)  Table S3. Gene Sets for Gene Set Enrichment Analysis
Genes (35): ACP6, APOC1, ARAP2, ARHGEF17, CNIH3, CNN2, DIAPH2, DPY19L4, DUS4L, EIF2S2, EN1, ENO1, FZD9, H2AC17, HOXA13, HOXC10, IFT43, MDFI, MS4A7, NBEA, NETO1, NR0B1, NUDCD3, PIP5K1B, PMP22, PRDM16, RANBP2, SHQ1, SLU7, STXBP6, TMEM278, XPO1, YBX3, ZFHX3, ZNHIT6

Column: mmc2.xlsx-StemCell_Genesets_2018-Unnamed_246
Caption: (Figure S6C). Direct, pairwise comparison of gene set enrichment analysis (Schwarzer et al., 2017) (**Table S3**)  Table S3. Gene Sets for Gene Set Enrichment Analysis
Genes (33): ADAM10, CCND1, CLINT1, COLGALT2, COPB2, EIF4EBP2, FAIM, FAM209A, FCGR2B, FKBP15, HIBCH, HOXA11, HOXC12, HTR2C, IRGM, KCNA2, KIFC2, LDB2, NABP1, NEFM, PF4, PKP1, RBKS, RGS20, RRAS2, RRP1B, RTN3, SELENOT, SLC2A10, SPIN1, TPM4, TSNARE1, ZSCAN22

Column: mmc2.xlsx-StemCell_Genesets_2018-Unnamed_247
Caption: (Figure S6C). Direct, pairwise comparison of gene set enrichment analysis (Schwarzer et al., 2017) (**Table S3**)  Table S3. Gene Sets for Gene Set Enrichment Analysis
Genes (33): ACOT11, AVPR1B, DACH1, ELFN2, EPB41L3, FEV, FNBP1L, GTF3C2, H2BC13, HOXA10, HOXC4, IPO9, KIT, LETM2, LIPA, MMP21, MRPL14, PPIL2, RBM46, RCC1, RFXANK, RHOB, RRAS2, SIDT1, SIRPA, SLC27A2, TENT5A, TMPRSS3, TNN, UBE2H, VPS37D, ZFYVE28, ZZZ3

Column: mmc2.xlsx-StemCell_Genesets_2018-Unnamed_248
Caption: (Figure S6C). Direct, pairwise comparison of gene set enrichment analysis (Schwarzer et al., 2017) (**Table S3**)  Table S3. Gene Sets for Gene Set Enrichment Analysis
Genes (34): ACVR2A, ADAMTSL4, ADAT2, AGER, ANKRD27, CARD19, FKBP8, FOXG1, FTH1, GABBR1, GIMAP8, GSDMC, HNRNPLL, HOXC5, HTATIP2, ITGB2, LAPTM4B, LONRF2, MAPK13, NAA38, NKX2-1, NUTF2, OR2L13, PENK, PGD, PON2, POP5, PPM1D, PXDC1, RDH10, RNASEH2B, SIT1, UGDH, VWCE

Column: mmc2.xlsx-StemCell_Genesets_2018-Unnamed_249
Caption: (Figure S6C). Direct, pairwise comparison of gene set enrichment analysis (Schwarzer et al., 2017) (**Table S3**)  Table S3. Gene Sets for Gene Set Enrichment Analysis
Genes (32): ACTR3B, ARHGAP29, ARHGEF10, BARD1, BMP8A, CACYBP, DEFA4, EEF1AKMT3, ERAS, FGF5, GADD45B, H3C8, HMGA2, HMX3, HOXC10, HOXC6, IL6ST, KPNA2, LPAR3, MAP1LC3B, NENF, OSBPL8, PLSCR1, SH3BGRL3, SLC8A3, SOX8, TEX30, TOR1B, TRMT10A, TSPYL5, WDR17, ZNF117

Column: mmc2.xlsx-StemCell_Genesets_2018-Unnamed_250
Caption: (Figure S6C). Direct, pairwise comparison of gene set enrichment analysis (Schwarzer et al., 2017) (**Table S3**)  Table S3. Gene Sets for Gene Set Enrichment Analysis
Genes (36): ADGRL3, BRI3, CDC20, CLEC6A, CLIP3, CXCL3, DAG1, EMID1, EOGT, F11R, FEZF2, FZD10, GALR3, HMX2, HOXC8, IL5RA, ISL1, LYST, PCDHGA4, PFN2, PTMA, RAPH1, RASSF6, RGS14, SASH1, SASH3, SDHC, SHOX, SPRYD4, STX6, TC2N, TIMCC, TRIM14, TRIM32, UNC5A, WDR44

Column: mmc2.xlsx-StemCell_Genesets_2018-Unnamed_251
Caption: (Figure S6C). Direct, pairwise comparison of gene set enrichment analysis (Schwarzer et al., 2017) (**Table S3**)  Table S3. Gene Sets for Gene Set Enrichment Analysis
Genes (35): ALPK3, CASP4, CLSTN1, CLTRN, DEPTOR, DOCK7, ECM1, EPSTI1, FKBP2, GAS2L1, GNA11, GRM7, HEY1, HMGCR, HNRNPAB, HOXC9, IL33R, LPL, LYPD5, MCL1, NIFK, NIPA2, PGR, PRSS35, QTMAN, RLBP1, RNASET2, RPAIN, SSH3, TET2, TSPAN3, TWF2, UNC93A, VAPA, VWA3B

Column: mmc2.xlsx-StemCell_Genesets_2018-Unnamed_252
Caption: (Figure S6C). Direct, pairwise comparison of gene set enrichment analysis (Schwarzer et al., 2017) (**Table S3**)  Table S3. Gene Sets for Gene Set Enrichment Analysis
Genes (26): ABCC2, ARHGEF18, CDC14B, CDCA3, CDCA5, DAPK1, ELMO3, FGF5, G2E3, GATM, GDNF, HES2, HOXD10, IFT88, LCP1, LRAT, MAPK3, MPHOSPH6, NOG, OSBPL5, RAB2B, RNF4, SGK2, TACC1, VAMP5, ZNF710

Column: mmc2.xlsx-StemCell_Genesets_2018-Unnamed_253
Caption: (Figure S6C). Direct, pairwise comparison of gene set enrichment analysis (Schwarzer et al., 2017) (**Table S3**)  Table S3. Gene Sets for Gene Set Enrichment Analysis
Genes (27): AFF2, ATP6V0E1, CBX7, DGKD, DLG3, EGR4, F11R, FARSA, FBLN5, GBX2, HELT, HOXD11, LRFN5, MAPK13, MND1, MYO1F, MYO5C, NEURL3, PLEKHG1, PODN, PRPS1, RNF144A, RNF41, TCL1A, TMEM47, TSPYL2, VLDLR

Column: mmc2.xlsx-StemCell_Genesets_2018-Unnamed_254
Caption: (Figure S6C). Direct, pairwise comparison of gene set enrichment analysis (Schwarzer et al., 2017) (**Table S3**)  Table S3. Gene Sets for Gene Set Enrichment Analysis
Genes (25): ACACB, ADH5, ALX4, ANKRD18B, ARRDC4, COXFA4, CSE1L, DENND1B, FOXA3, GBX2, GCAT, HECTD2, HOXD12, KCNS1, LRRC15, MDK, NKX2-2, PITPNC1, PRMT6, RNMT, RRAS, SCHIP1, SLC25A51, UBE2L6, VPS37B

Column: mmc2.xlsx-StemCell_Genesets_2018-Unnamed_255
Caption: (Figure S6C). Direct, pairwise comparison of gene set enrichment analysis (Schwarzer et al., 2017) (**Table S3**)  Table S3. Gene Sets for Gene Set Enrichment Analysis
Genes (25): ACO1, CARMIL1, E2F3, EVI5L, FLRT2, GCHFR, HAP1, HOXD13, LGALS9, LOC391322, MPZL1, NIPBL, NUPR1, PLD6, PLEC, PRKCQ, RAD51C, RPL14, ST3GAL6, TMEM216, TMEM54, TNFAIP2, TRIM62, UCP1, ZNF334

Column: mmc2.xlsx-StemCell_Genesets_2018-Unnamed_256
Caption: (Figure S6C). Direct, pairwise comparison of gene set enrichment analysis (Schwarzer et al., 2017) (**Table S3**)  Table S3. Gene Sets for Gene Set Enrichment Analysis
Genes (24): ACACA, ADIPOR1, ANXA2, ATP2C1, CSRP2, CYP2A13, ETV7, FEZ1, GCNT2, HAND1, HOXD8, IGLL1, INSR, LILRB2, LRRC8B, MGMT, NBPF14, PARM1, PGBD3, RPL18, SETD7, SLC6A5, SLC6A9, SMC1A

Column: mmc2.xlsx-StemCell_Genesets_2018-Unnamed_257
Caption: (Figure S6C). Direct, pairwise comparison of gene set enrichment analysis (Schwarzer et al., 2017) (**Table S3**)  Table S3. Gene Sets for Gene Set Enrichment Analysis
Genes (26): ACKR3, ACOX1, ADARB2, CTR9, CYBB, DMRTC1, DMXL2, DPYD, ENO1, FAM216A, FRMD5, FYB1, GFPT2, HOXD9, IRS4, LOXL1, LSAMP, MRPS18B, NOL3, RPL23, SLC10A7, SPTB, TRIP13, VWA1, WHR1, ZNF544

Column: mmc2.xlsx-StemCell_Genesets_2018-Unnamed_258
Caption: (Figure S6C). Direct, pairwise comparison of gene set enrichment analysis (Schwarzer et al., 2017) (**Table S3**)  Table S3. Gene Sets for Gene Set Enrichment Analysis
Genes (25): ADA2, ATOH8, CACNA1A, CAMKK1, CEP68, CRCP, GGN, HPCAL4, IFRD2, LRP10, LUM, MAPT, MFSD6, MTHFD2, NMRK1, PHLPP1, PXMP2, QSOX1, RPL23A, STAT2, SV2A, TMEM217, TNFRSF1B, VAPA, WFDC2

Column: mmc2.xlsx-StemCell_Genesets_2018-Unnamed_259
Caption: (Figure S6C). Direct, pairwise comparison of gene set enrichment analysis (Schwarzer et al., 2017) (**Table S3**)  Table S3. Gene Sets for Gene Set Enrichment Analysis
Genes (25): ASGR2, CREB5, GHR, GSX1, GSX2, HS3ST1, ID4, KANK3, KCTD3, LRCH2, LRFN5, LYPD6B, MOV10, NUSAP1, PCNX3, PNKP, QKI, RPL28, RPL31, TBXA2R, TGIF1, TIPARP, TRIM7, WIPF3, ZBTB43

Column: mmc2.xlsx-StemCell_Genesets_2018-Unnamed_260
Caption: (Figure S6C). Direct, pairwise comparison of gene set enrichment analysis (Schwarzer et al., 2017) (**Table S3**)  Table S3. Gene Sets for Gene Set Enrichment Analysis
Genes (27): CHCHD7, CLDND2, CYP26B1, DHRS3, DLK1, ERBB3, FKBP5, GIPC3, GSC2, HS3ST3B1, HSD11B2, IDH1, LAMA5, MAGI3, NDUFA9, NRIP3, PATZ1, PDXK, RBPMS, RFC1, RPL3, SLC35E1, SLIT2, XKR6, ZBTB1, ZMAT1, ZSCAN12

Column: mmc2.xlsx-StemCell_Genesets_2018-Unnamed_261
Caption: (Figure S6C). Direct, pairwise comparison of gene set enrichment analysis (Schwarzer et al., 2017) (**Table S3**)  Table S3. Gene Sets for Gene Set Enrichment Analysis
Genes (25): ATOX1, BARX1, BCKDHB, CDH19, DHFR, DLG5, F2R, FAM110D, GJC1, GLRA1, HOMER3, HSD3B7, HSF4, MAK, MKX, MRPL12, PLPP1, PSMD4, RPGR, RPL32, SLC22A3, SLC24A4, TLR5, UGGT2, USP49

Column: mmc2.xlsx-StemCell_Genesets_2018-Unnamed_262
Caption: (Figure S6C). Direct, pairwise comparison of gene set enrichment analysis (Schwarzer et al., 2017) (**Table S3**)  Table S3. Gene Sets for Gene Set Enrichment Analysis
Genes (24): ARL9, EHBP1, GKAP1, GNPDA1, GPRC5C, HOXA2, HSPA1A, IFI16, KLF12, LY75, MAL2, MS4A3, MSX1, NSUN2, PGR, PSMD7, PTPN12, RORA, RPL35A, SNRPB, ST18, TLL1, ZNF165, ZNF710

Column: mmc2.xlsx-StemCell_Genesets_2018-Unnamed_263
Caption: (Figure S6C). Direct, pairwise comparison of gene set enrichment analysis (Schwarzer et al., 2017) (**Table S3**)  Table S3. Gene Sets for Gene Set Enrichment Analysis
Genes (25): ATP5MC3, CORO6, CXXC4, EFCAB14, FANCF, GJB5, GLI1, GMDS, GPR176, HSD17B7, HSPA1B, KCNMA1, LSM7, MAP7, MOXD1, MT1A, MTMR9, PAPLN, PCDH8, PSMB5, RPL37, RTN4RL2, SMYD3, SOAT1, SP5
